Paper: PMC10080037 (part 1 of 2)
Gene lists read by software from the paper's tables and supplementary files (Rummagene). Names were converted to human gene symbols, whatever the organism studied; row order is not kept.

Column: Table_2.xlsx-Fibroblasts_DEGs-Supplemental_table_2_Differentially_expressed_genes_in_fibroblasts
Caption: score (28). The detailed gene lists associated with the above scores were described in **Table S2**  Click here for additional data file
Genes (1381): A2M, AAK1, AAMDC, ABCC4, ABCF1, ABHD2, ABRACL, ACAA1, ACACA, ACBD3, ACLY, ACP1, ACP3, ACSL3, ACTA2, ACTB, ACTG1, ACTN1, ACTN4, ACTR2, ADAM10, ADAM15, ADAMTS1, ADAR, ADI1, ADIPOR1, ADIRF, AEBP1, AFDN, AFTPH, AGR2, AGTRAP, AHCY, AHNAK, AIP, AKAP12, AKAP9, AKR1A1, ALCAM, ALDH1A3, ALDH3A2, ALDH6A1, ALDH9A1, ALDOA, ALG13, ALKBH7, AMD1, ANAPC11, ANAPC5, ANKH, ANKRD10, ANKRD17, ANKRD37, ANP32A, ANTXR1, ANXA1, ANXA2, ANXA5, ANXA6, AOPEP, AP1S1, AP2M1, AP2S1, AP3D1, AP3S1, APH1A, APLP2, APMAP, APOD, APRT, AR, ARF1, ARF6, ARFGAP3, ARFGEF3, ARFIP2, ARG2, ARHGAP6, ARHGDIB, ARHGEF26, ARID1A, ARID5B, ARL2, ARL3, ARL4A, ARL5A, ARL6IP1, ARLN, ARPC1A, ARPC3, ARPC5L, ASAH1, ATF3, ATP5MJ, ATP5MK, ATXN7L3B, AUP1, AURKAIP1, AXL, AZGP1, AZIN1, BAIAP2, BAMBI, BASP1, BAZ1A, BCAM, BCAP31, BEX2, BEX3, BGN, BIRC3, BMPR1B, BNIP3, BNIP3L, BOLA3, BRD2, BRI3, BSG, BST2, BTG1, BUD23, BZW1, C11orf96, C12orf57, C12orf75, C15orf61, C1QBP, C1QTNF1, C1R, C1S, C1orf54, C1orf56, C6orf62, C8orf33, C8orf82, CACYBP, CALD1, CALM1, CALM2, CALR, CALU, CAMK2N1, CAMKK2, CAMLG, CANT1, CANX, CAPNS1, CAPZA1, CAV1, CAV2, CAVIN1, CAVIN3, CBX3, CBX4, CBX6, CCDC107, CCDC167, CCDC186, CCDC47, CCDC57, CCDC80, CCL2, CCN1, CCN2, CCNC, CCND1, CCND2, CCNG1, CCNG2, CCT2, CCT3, CCT6A, CD151, CD24, CD2AP, CD320, CD44, CD46, CD47, CD59, CD63, CD74, CD81, CD9, CD99, CDC42EP3, CDC42SE1, CDC42SE2, CDH1, CDK2AP2, CDK5RAP3, CDKN1A, CEBPB, CEBPD, CELF1, CERS4, CFAP36, CFAP68, CFD, CFLAR, CHCHD1, CHCHD10, CHD2, CHD6, CHD9, CHPT1, CHURC1, CIAO2A, CIB1, CIRBP, CISD2, CISD3, CITED2, CKB, CKLF, CKS2, CLCN3, CLDN3, CLDN4, CLDN7, CLEC11A, CLIC4, CLNS1A, CLPP, CLTB, CLTC, CLU, CMC1, CMC2, CMPK1, CMTM6, CNDP2, CNN1, CNN2, CNN3, CNOT6L, CNPY2, CNPY3, COA3, COA4, COA6, COBLL1, COL14A1, COL18A1, COL1A1, COL1A2, COL3A1, COL4A1, COL4A2, COL5A2, COL6A1, COL6A2, COL6A3, COMMD6, COMTD1, COPA, COPB1, COPB2, COPS9, COPZ1, CORO1B, COTL1, CPD, CPE, CPM, CPNE3, CPQ, CREB3L4, CREM, CRIP1, CRIP2, CRISPLD2, CRLS1, CRTAP, CRYAB, CSKMT, CSNK1A1, CSNK1D, CSRP1, CSRP2, CST3, CSTB, CTNNBIP1, CTNND1, CTSB, CTSC, CTSD, CTSF, CTSH, CTSK, CTSL, CUTA, CXADR, CXCL2, CXCL8, CXCR4, CYB561, CYB5A, CYB5R3, CYBA, CYBRD1, CYCS, CYGB, CYRIB, CYSTM1, CZIB, DAP3, DARS1, DAZAP2, DBI, DCAF6, DCAF7, DCN, DCTPP1, DCXR, DDAH2, DDB1, DDIT4, DDOST, DDR2, DDT, DDX17, DDX6, DEDD2, DEGS1, DENR, DHCR24, DHRS7, DICER1, DKC1, DKK3, DMAC1, DMXL1, DNAJA1, DNAJA4, DNAJB1, DNAJB11, DNAJB4, DNAJC1, DNAJC15, DNAJC19, DNAJC3, DNAJC4, DNAJC7, DNPH1, DPP7, DPYSL2, DSP, DST, DSTN, DUS1L, DUSP2, DUSP23, DYNC1I2, DYNLL1, DYNLL2, EBF1, EBP, ECHS1, ECI1, ECI2, ECRG4, EDEM3, EEF2, EFEMP2, EFHD1, EFNA1, EFNB2, EGR1, EHD2, EI24, EID1, EIF1B, EIF2AK1, EIF2AK4, EIF2S2, EIF3A, EIF3B, EIF3H, EIF3J, EIF4B, EIF4G1, ELF1, ELF3, ELK4, ELL2, ELOB, ELOC, ELOVL5, EMC6, EML4, EMP1, EMP3, ENO1, ENSA, ENY2, EPAS1, EPB41L2, EPCAM, EPHX1, EPRS1, EPS8, ERBB3, ERGIC1, ERP29, ERRFI1, ESD, ETS2, EVA1B, EVL, EXOC7, EXOSC4, EZR, FABP5, FAM120A, FAM162A, FAM174C, FAM177A1, FAM3B, FAM53C, FAM89B, FASN, FBL, FBLN1, FBXO25, FBXO32, FCGRT, FDPS, FERMT2, FGFR1, FHL1, FHL2, FILIP1L, FKBP10, FKBP1A, FKBP3, FKBP4, FKBP8, FLNA, FLNB, FN1, FNBP1, FNBP1L, FNIP2, FOLH1, FOS, FOSB, FOXA1, FOXP1, FRZB, FSTL1, FXYD1, FXYD3, FXYD5, FXYD6, G3BP2, GABARAP, GADD45A, GADD45B, GALNT1, GAS6, GATA2, GBP2, GCC2, GDE1, GDF15, GEM, GFPT1, GFUS, GGCT, GGT5, GID8, GINM1, GJA4, GLG1, GLMP, GLO1, GLUD1, GLUL, GMNN, GNAQ, GNB2, GNG11, GNG12, GNL3, GOLGA4, GOLGB1, GOLIM4, GOLM1, GOLPH3, GPNMB, GPR160, GPX1, GPX3, GRAMD1A, GRB2, GRINA, GRN, GRSF1, GSN, GSPT1, GSTM3, GSTP1, GTF2H5, GTF2I, GTF3A, GTF3C6, GYPC, H1-0, H1-2, H2AC25, H2AC6, H2AJ, H2AZ1, H2AZ2, H2BC21, H3-3A, HACD3, HAX1, HBEGF, HCFC1R1, HDGF, HDLBP, HEBP1, HEBP2, HERPUD1, HES1, HES4, HEXIM1, HIF1A, HIGD1B, HINT1, HINT2, HIPK2, HLA-B, HLA-DPA1, HLA-DPB1, HLA-DRA, HLA-DRB1, HLA-E, HM13, HMG20B, HMGA1, HMGB1, HMGB2, HMGN1, HNRNPC, HNRNPF, HNRNPH3, HOMER2, HOOK2, HOPX, HOXB13, HPN, HSBP1L1, HSD17B4, HSP90AA1, HSP90B1, HSPA1A, HSPA1B, HSPA5, HSPA6, HSPB1, HSPB6, HSPD1, HSPH1, HTRA1, HYI, ICA1, ID1, ID2, ID3, ID4, IDH1, IDH2, IDI1, IER3, IER3IP1, IFI16, IFI27, IFI27L2, IFI6, IFITM1, IFITM2, IFITM3, IFNGR2, IFT57, IGFBP4, IGFBP5, IGFBP6, IGFBP7, IL1R1, ILF2, ILK, IMP3, IMPDH2, INAFM1, INHBA, INSIG1, INSR, INTS6, IP6K2, IRF1, IRF2BP2, IRS2, ISCU, ISG15, ISG20, ISLR, ISYNA1, ITGA1, ITGAV, ITGB1, ITGB1BP1, ITM2B, ITM2C, IVNS1ABP, JAG1, JOSD1, JOSD2, JPT1, JTB, JUN, JUNB, JUP, KANK2, KDELR2, KDM5B, KIAA0319L, KIF22, KIF5C, KLF10, KLF2, KLF3, KLF5, KLF6, KLF9, KLK2, KLK3, KLK4, KMT2C, KPNB1, KRAS, KRT18, KRT19, KRT8, KRTCAP3, LAGE3, LAMA4, LAMB2, LAMC1, LAMP2, LAMTOR2, LAPTM4A, LARP1, LBH, LCP1, LDHB, LDLR, LEPROT, LEPROTL1, LGALS1, LGALS3, LGALS3BP, LHFPL6, LIMA1, LIMCH1, LMAN1, LMNA, LMO4, LMOD1, LONP2, LPP, LRATD1, LRP1, LRRC26, LRRC59, LRRFIP1, LSM4, LSM5, LSM7, LSM8, LSR, LTAP1, LTBP1, LTBP3, LTBP4, LUM, LYPLA1, LYSET, MACROH2A1, MAFF, MAGED2, MAGT1, MAL2, MANF, MAOA, MAP1B, MAP1LC3A, MAP1LC3B, MAP2K2, MAP2K3, MAP3K13, MAP4, MARCKS, MARCKSL1, MAZ, MBOAT2, MBOAT7, MCAM, MCCC2, MCRIP2, MDH2, MDM4, MEAF6, MEF2C, MESP1, METTL26, METTL9, MFAP4, MFGE8, MGLL, MGP, MGST1, MGST2, MGST3, MIA3, MICOS10, MIEN1, MIF, MIMS2, MKNK2, MKRN1, MLEC, MLPH, MMAB, MMP2, MMP24OS, MON1B, MORF4L1, MPC2, MPRIP, MPST, MRFAP1, MRPL12, MRPL14, MRPL17, MRPL20, MRPL3, MRPL36, MRPL41, MRPL55, MRPL57, MRPS12, MRPS15, MRPS16, MRPS26, MRPS33, MRPS34, MRPS7, MSI2, MSMB, MSRB3, MT1A, MT1E, MT1M, MT1X, MT2A, MTCH2, MTDH, MTHFD2, MTHFD2L, MTPN, MXRA7, MXRA8, MYADM, MYC, MYDGF, MYH11, MYH9, MYL6, MYL6B, MYL9, MYLIP, MYLK, MYO1C, MYO6, MZT2A, MZT2B, NAA38, NAA50, NAAA, NACA, NAMPT, NANS, NARF, NAXE, NBDY, NBEAL1, NBL1, NCBP2AS2, NCOA4, NDN, NDRG1, NDRG2, NDUFAF8, NECTIN2, NEDD4L, NEDD9, NET1, NEXN, NFATC3, NFE2L2, NFIA, NFIB, NFIC, NFKBIZ, NHERF1, NHERF2, NHP2, NICOL1, NIPSNAP2, NKTR, NKX3-1, NME1, NME4, NMRAL1, NNMT, NONO, NOP10, NOP53, NOTCH3, NPDC1, NPEPPS, NPTN, NR2F1, NR2F2, NR2F6, NR4A1, NRIP1, NSD3, NSMCE1, NUCB2, NUDT14, NUDT16L1, NUDT3, NUDT8, NUMA1, NUPR1, OAT, OAZ1, OAZ2, OCIAD2, ODC1, OFD1, OGA, OGT, OLA1, OLFML3, OPTN, ORMDL2, OXLD1, P4HB, PABPC1, PABPN1, PAFAH1B2, PAFAH1B3, PAICS, PAK2, PALLD, PAPOLA, PAPSS1, PARP1, PAXX, PBX1, PCBD1, PCOLCE, PCSK1N, PDCD2, PDCD4, PDE5A, PDGFRB, PDIA3, PDIA4, PDIA6, PDLIM1, PDLIM2, PDLIM3, PDLIM5, PDLIM7, PDXDC1, PDXK, PEBP1, PERP, PGAM1, PGF, PGK1, PGRMC1, PHF20, PHLDA1, PIGP, PIM3, PKIG, PLA2G12A, PLAC9, PLD3, PLEKHB2, PLEKHJ1, PLN, PLP2, PLPP1, PLPP3, PLPP5, PLS3, PM20D2, PMAIP1, PMEPA1, PMP22, PNKP, PNRC1, PODXL2, POLD2, POLR1D, POLR1F, POLR2H, POLR2J3, POP7, PPA1, PPDPF, PPIA, PPIC, PPM1A, PPM1G, PPP1CA, PPP1R12A, PPP1R12B, PPP1R14A, PPP1R14B, PPP1R15A, PPP1R15B, PPP1R2, PPP2R5C, PPP3CA, PPP4C, PRAC1, PRDX2, PRDX3, PRDX4, PRELID1, PRELID3B, PRELP, PRKAR1A, PRKDC, PRNP, PRPF38B, PRPF40A, PRR13, PRRC2C, PRRX1, PRXL2A, PSAP, PSMB4, PSMC3, PTEN, PTGES3, PTK2, PTMA, PTMS, PTN, PTOV1, PTP4A1, PTP4A2, PTP4A3, PTPN18, PTPRF, PTRHD1, PUM2, PXMP2, PYCR1, RAB10, RAB11A, RAB18, RAB25, RAB31, RAB34, RAB3IP, RAB4A, RAB5IF, RABAC1, RACK1, RAD21, RAD23B, RALA, RALBP1, RAMP1, RANBP2, RARRES2, RBBP4, RBFOX2, RBM39, RBM47, RBMS1, RBPMS, RCAN2, RDH11, REL, REPIN1, RERE, REX1BD, RGCC, RGL2, RGS1, RGS10, RGS16, RGS2, RGS5, RHOA, RHOB, RHOC, RHOU, RNASEH2C, RNASET2, RND3, RNF145, RNF149, RNF19A, RNF213, RNF41, RNH1, RNPS1, ROCK1, RPA3, RPN1, RPN2, RRAD, RRAS, RSU1, RTRAF, RWDD1, S100A10, S100A13, S100A4, S100A6, SAR1B, SARAF, SAT1, SBDS, SC5D, SCAND1, SCARB2, SCCPDH, SCD, SCOC, SCPEP1, SDC2, SDCBP, SDF2L1, SDHD, SEC11C, SEC22C, SEC61A1, SEC61B, SEC61G, SECISBP2, SEL1L, SELENOH, SELENOK, SELENOM, SELENOP, SELENOS, SELENOT, SELENOW, SEM1, SERBP1, SERINC2, SERINC5, SERP1, SERPINF1, SERPING1, SERPINH1, SERTAD1, SET, SEZ6L2, SF1, SF3B1, SF3B5, SFN, SFPQ, SFRP4, SFT2D1, SGK1, SH3BGRL, SH3BGRL3, SH3YL1, SIAH2, SKAP2, SKP1, SLBP, SLC12A2, SLC1A5, SLC25A1, SLC25A33, SLC25A37, SLC25A39, SLC35B1, SLC35E1, SLC38A1, SLC39A3, SLC39A4, SLC39A6, SLC39A7, SLC44A4, SLC45A3, SLC4A4, SLC5A3, SLIT3, SMARCA4, SMARCC1, SMCHD1, SMCO4, SMDT1, SMIM14, SMIM22, SMIM26, SMS, SMTN, SNAP23, SND1, SNRNP200, SNRNP25, SNRPB, SNRPC, SNRPD1, SNRPD2, SNRPE, SNRPF, SNRPG, SNRPN, SNU13, SNX3, SOCS2, SOCS3, SOD3, SORBS2, SORBS3, SORD, SOX4, SPARC, SPARCL1, SPATS2L, SPCS1, SPCS3, SPDEF, SPG21, SPINT1, SPINT2, SPOCK1, SPON2, SPTBN1, SPTY2D1, SRGN, SRP54, SRP9, SRPRB, SRSF11, SRSF2, SRSF5, SRSF6, SRSF7, SRSF9, SS18L2, SSNA1, SSPN, SSR1, SSR2, SSR3, SSR4, SSU72, STARD10, STARD3NL, STARD7, STEAP1, STEAP2, STMN1, STMP1, STOM, STT3B, SUB1, SULF1, SURF4, SUZ12, SVIL, SVIP, SYAP1, SYNE1, SYNGR2, SYNPO2, SYTL1, TACC1, TACSTD2, TAF10, TAGLN, TAGLN2, TALDO1, TAOK3, TAX1BP3, TBL1XR1, TBPL1, TBX3, TCEA3, TCEAL4, TCEAL9, TCF4, TDG, TES, TEX264, TFF3, TFPT, TGFB1, TGFB1I1, TGFBI, TGIF1, TGOLN2, THBS1, THRAP3, THUMPD1, THY1, TIMCC, TIMM13, TIMP1, TIMP2, TIMP3, TINAGL1, TKT, TLE3, TLE4, TLK1, TLN1, TM4SF1, TM7SF2, TM9SF2, TM9SF3, TMA7, TMBIM6, TMCO1, TMED10, TMED2, TMED3, TMED4, TMED9, TMEM109, TMEM11, TMEM123, TMEM134, TMEM141, TMEM147, TMEM14B, TMEM179B, TMEM205, TMEM256, TMEM33, TMEM54, TMEM87A, TMEM98, TMEM9B, TMPRSS2, TMUB1, TNFAIP3, TNFRSF12A, TNFRSF1A, TNFSF10, TNS1, TOMM20, TOMM5, TOP2B, TPD52, TPM1, TPM2, TPM3, TPM4, TPPP3, TRAF4, TRAM1, TRAPPC6A, TRIB1, TRIP6, TRIR, TRPM4, TSC22D1, TSPAN1, TSPAN13, TSPAN14, TSPAN4, TSPAN8, TSTD1, TTC19, TTC3, TUBA1A, TUBA1B, TUBB6, TUG1, TUSC3, TXN, TXNDC17, TXNL4A, UACA, UAP1, UBA2, UBALD2, UBB, UBE2D3, UBE2J1, UBE2K, UBE2L3, UBE2M, UBE2N, UBE2S, UBE3A, UBQLN1, UBXN4, UFC1, UHMK1, URI1, USP14, USP22, UTRN, VAMP2, VAMP5, VAMP8, VCAN, VCL, VCP, VDAC1, VEGFA, VIM, VKORC1, VMA21, VPS35, VPS37B, WASF2, WDR1, WDR43, WDR6, WFDC1, WIPI2, WNK1, WWTR1, XAB2, XBP1, XIAP, YBEY, YBX1, YBX3, YIPF6, YPEL5, YWHAE, YWHAZ, ZBTB10, ZBTB16, ZBTB20, ZBTB38, ZC3H11A, ZDHHC12, ZEB2, ZFAND2A, ZFHX3, ZFP36, ZFP36L1, ZFP36L2, ZFTRAF1, ZG16B, ZKSCAN1, ZMYM2, ZNF331, ZNF503, ZNF593, ZNF652, ZNF664, ZNF703, ZNF706, ZYX

Column: Table_2.xlsx-CAFs-C0_DEGs-Supplemental_table_2_Differentially_expressed_genes_in_CAFs-C0
Caption: score (28). The detailed gene lists associated with the above scores were described in **Table S2**  Click here for additional data file
Genes (1360): A2M, ABCA8, ABHD2, ABI2, ABI3BP, ABL2, ABLIM1, ABRACL, ABTB1, ACACB, ACADVL, ACAN, ACP3, ACTA2, ACTB, ACTG1, ACTG2, ACTN1, ACTN4, ACTR2, ACTR3, ADAMTS1, ADAMTS2, ADAMTS4, ADAMTS9, ADAP2, ADCY3, ADCY6, ADD3, ADGRE5, ADGRF5, ADIRF, ADISSP, ADM, ADRA2A, AEBP1, AFAP1L2, AGT, AGTRAP, AHCYL1, AIG1, AKAP1, AKAP13, AKR1A1, ALDH1A1, ALDH1A3, ANAPC16, ANG, ANGPT2, ANGPTL2, ANGPTL4, ANKH, ANKRD35, ANO1, ANXA1, ANXA2, ANXA5, ANXA6, AOC3, APBB2, APH1A, APLP2, APOC1, APOD, APOE, APOL1, APOLD1, APP, APRT, AQP3, AR, AREG, ARF4, ARF6, ARFGAP3, ARHGAP1, ARHGAP10, ARHGAP29, ARHGAP42, ARHGDIB, ARHGEF12, ARHGEF17, ARHGEF7, ARID5A, ARIH1, ARL4C, ARL5B, ARL6IP5, ARLN, ARPC1A, ARPC2, ARPC5, ASAP1, ASH1L, ASPN, ASPSCR1, ATF3, ATP5MJ, ATP5MK, ATRAID, ATRX, AVPR1A, AZGP1, B3GNT2, B4GALT1, BAMBI, BASP1, BCAM, BCL6, BDH2, BDP1, BEX3, BGN, BHLHE41, BICC1, BIRC3, BLOC1S2, BLVRB, BMP4, BNC2, BOC, BST2, BTG2, C11orf96, C12orf75, C15orf61, C1QTNF1, C1QTNF4, C1R, C1S, C1orf21, C3, C5orf15, C5orf24, C6orf15, C7, CABIN1, CACNA1C, CACNA1H, CACYBP, CALD1, CALM1, CALM2, CAMK2G, CAMK2N1, CAMTA1, CAP1, CAP2, CAPG, CASP4, CASQ2, CAV1, CAV2, CAVIN1, CAVIN3, CBR3, CCDC102B, CCDC107, CCDC3, CCDC34, CCDC80, CCDC85B, CCL19, CCL2, CCL26, CCL3, CCL4, CCL5, CCN1, CCN2, CCND1, CCNL1, CCT3, CCT7, CCT8, CD151, CD302, CD40, CD44, CD46, CD47, CD52, CD55, CD63, CD68, CD74, CD81, CD83, CD99, CDC26, CDC42, CDC42BPA, CDC42EP3, CDC42EP4, CDC42EP5, CDC5L, CDH11, CDH6, CDK11B, CDKN1A, CDKN2B, CDS2, CEBPD, CELF2, CERCAM, CFD, CFH, CFI, CHCHD10, CHD4, CHD6, CHIC2, CHID1, CHPF, CHPT1, CHSY1, CHURC1, CIMAP1B, CISD1, CKAP4, CKB, CKLF, CKS1B, CKS2, CLDN11, CLDN4, CLEC11A, CLEC2B, CLIC4, CLMN, CLMP, CMTM3, CNIH1, CNN1, CNN2, CNPY2, COBLL1, COL10A1, COL12A1, COL15A1, COL16A1, COL18A1, COL1A1, COL1A2, COL3A1, COL4A1, COL4A2, COL5A1, COL5A3, COL6A3, COL8A1, COMMD6, COMP, COMT, COPS6, COPZ2, COTL1, CPE, CPM, CPQ, CRABP2, CREB3L1, CREM, CRIM1, CRIP1, CRIP2, CRISPLD2, CRTC3, CRYAB, CSDC2, CSDE1, CSNK1E, CSPG4, CSRNP1, CSRP1, CSRP2, CST1, CST2, CST3, CSTB, CTBP2, CTDSPL, CTHRC1, CTSB, CTSC, CTSD, CTSF, CTSH, CTSK, CTSS, CUX1, CXCL1, CXCL12, CXCL14, CXCL2, CXCL3, CXCL8, CXCR4, CYB5A, CYBA, CYBRD1, CYCS, CYFIP1, CYGB, CYP1B1, DAAM2, DAB2, DACT3, DAP, DCN, DCTD, DDX17, DDX24, DDX3X, DDX46, DDX5, DEFB1, DEK, DENND2B, DEPP1, DES, DGKH, DHRS3, DIO2, DKK3, DLC1, DMAC1, DMD, DMKN, DMPK, DNAJC1, DNPH1, DNTTIP2, DPP7, DPT, DPYSL3, DST, DSTN, DUSP2, DUSP6, DYNC1LI2, EBF1, ECE1, ECHDC2, ECI1, EDIL3, EDNRA, EEF1A1, EEF1B2, EFEMP1, EFEMP2, EFHD1, EGFLAM, EGR1, EGR2, EHBP1L1, EHD1, EHD2, EIF3A, EIF3K, EIF4A1, EIF4A3, EIF4G2, ELF3, ELL2, ELN, EMILIN1, EMP1, EMP3, ENAH, ENC1, ENDOD1, ENG, ENTPD1, EPAS1, EPC1, EPN2, EPS8, ERGIC3, ERLEC1, ERRFI1, ESAM, ESR1, ETHE1, ETS1, ETS2, EVA1C, F2R, F3, FAAP20, FADS3, FAM107A, FAM114A1, FAM13C, FAM162B, FAM174C, FAM229B, FAP, FARP1, FAT1, FBLIM1, FBLN1, FBLN2, FBLN5, FBN1, FBXO32, FCGRT, FDFT1, FERMT2, FGD4, FGF7, FGFR1, FHL1, FHL2, FHL5, FILIP1, FILIP1L, FKBP10, FKBP11, FKBP5, FKBP7, FKBP9, FLNA, FLNB, FLRT2, FLT3LG, FMNL2, FMOD, FN1, FOS, FOSB, FOSL2, FOXC1, FOXC2, FOXO3, FRMD3, FRMD4A, FRMD6, FRY, FRZB, FSCN1, FST, FSTL1, FSTL3, FTH1, FTL, FUOM, FXYD3, FXYD5, G0S2, GABARAPL2, GADD45B, GADD45G, GAS1, GAS6, GAS7, GASK1B, GATA2, GBP2, GDF15, GEM, GGT5, GJA1, GJA4, GJC1, GLA, GLRX, GLRX5, GLT8D1, GLT8D2, GNAI2, GNAS, GNB1, GNG2, GNG5, GOLGB1, GOLM2, GPAA1, GPATCH4, GPC3, GPM6B, GPNMB, GPR20, GPRC5C, GPX3, GPX4, GPX8, GREM1, GRK5, GSN, GSTM5, GTF2B, GUCY1A1, GUCY1A2, GUCY1B1, GYPC, H1-10, H4C3, HACD1, HBB, HBEGF, HEBP1, HES4, HEXA, HEXB, HEY2, HEYL, HIC1, HIF1A, HIGD1B, HIP1, HIPK2, HLA-DPA1, HLA-DPB1, HLA-DRA, HLA-DRB1, HLA-DRB5, HLA-E, HMGA1, HMGB1, HMGN1, HMOX1, HMOX2, HNRNPAB, HNRNPD, HNRNPR, HNRNPU, HOPX, HRC, HRH2, HSBP1, HSD11B1, HSD17B14, HSDL2, HSP90AB1, HSPB1, HSPB6, HSPB7, HSPB8, HSPE1, HSPH1, HTRA1, HTRA3, ICAM1, ID2, ID3, ID4, IDH2, IDH3B, IER2, IER3, IER5L, IFI27L2, IFNGR2, IGF1, IGFBP3, IGFBP4, IGFBP5, IGFBP6, IK, IL1R1, IL32, IL6, IL6ST, ILK, IMPA2, INF2, INHBA, INMT, INPP4B, INPP5A, INSIG1, IP6K2, IQGAP1, IRAG1, IRS2, ISCU, ISG15, ISG20, ISLR, ISYNA1, ITGA1, ITGA3, ITGA7, ITGA8, ITGB1, ITGBL1, ITIH5, ITM2A, ITPR1, JADE1, JAG1, JAK1, JAM2, JTB, JUN, JUNB, JUND, KANK2, KAT6B, KCNA5, KCNAB1, KCNE4, KCNMA1, KCNMB1, KCTD12, KDELR1, KDELR2, KDELR3, KIAA0040, KIAA0930, KIF13A, KIF1C, KIF5B, KLF2, KLF4, KLF5, KLF9, KLHL23, KLHL36, KMT2A, KPNA6, KRT10, KRT15, KRT17, KRT19, KRT8, KRTCAP2, LAGE3, LAMA2, LAMA5, LAMB1, LAMB2, LAPTM4A, LARP6, LAYN, LBH, LDB3, LDHA, LDLR, LDLRAD4, LDOC1, LEPR, LEPROT, LGALS1, LGALS3, LGALS3BP, LGALS9, LGALSL, LGI4, LHFPL6, LIF, LIMA1, LIMS2, LMNA, LMOD1, LOXL1, LPAR6, LPP, LRP1, LRRC8A, LRRFIP1, LRRFIP2, LSAMP, LSP1, LTBP1, LTBP2, LTBP3, LTBP4, LUM, LUZP1, LXN, LY6E, LY96, LZTS1, MACF1, MAGED2, MAN1A1, MANF, MAP1B, MAP2, MAP3K20, MAP3K7CL, MAP4, MAP7D3, MAPRE2, MARCKS, MAT2A, MATN2, MBP, MCAM, MCUB, MDK, MED13L, MEF2C, MEF2D, MFAP2, MFAP4, MFAP5, MFGE8, MGAT1, MGLL, MGP, MGST1, MGST2, MGST3, MICAL1, MIDN, MIF, MKLN1, MKNK2, MMP11, MMP14, MMP2, MMP23B, MMP7, MOB2, MORF4L2, MOXD1, MPRIP, MPZL1, MRAS, MRC2, MRPL18, MRPS21, MRPS33, MSC, MSMB, MSN, MSRB3, MT1A, MT1E, MT1F, MT1G, MT1M, MT1X, MT2A, MTCH1, MTHFD2, MUC12, MXD4, MXI1, MXRA5, MXRA7, MXRA8, MYCBP2, MYDGF, MYH11, MYH9, MYL12B, MYL6, MYL6B, MYL9, MYLIP, MYLK, MYO1B, MYO1C, MYO1E, MYOCD, NAMPT, NBL1, NCK2, NCKAP1, NCOA7, NCOR1, NCOR2, NDRG1, NDRG2, NEGR1, NES, NET1, NEU1, NEURL1B, NEXN, NFASC, NFE2L1, NFE2L2, NFIA, NFIB, NFIC, NFIL3, NFIX, NFKB1, NFKBIA, NIBAN1, NICOL1, NID1, NINJ1, NKTR, NLRP1, NMD3, NNMT, NOL3, NOP53, NOTCH3, NOVA1, NPC2, NPDC1, NPM3, NPNT, NPY1R, NR2F1, NR2F2, NR3C1, NR4A1, NR4A2, NR4A3, NRARP, NRGN, NRIP2, NRP2, NRXN2, NT5DC2, NTM, NTN4, NTRK2, NTRK3, NUCB2, NUCLEOLIN, NUDT4, NUPR1, OAF, OAZ1, OAZ2, ODF2L, OGA, OGN, OLFML2A, OLFML3, OMD, OPA3, OPTN, OSBPL1A, OSR2, OST4, P3H3, P4HA1, P4HB, PABIR1, PABPC1, PACSIN2, PAG1, PAGE4, PALLD, PAM, PAMR1, PARM1, PARP1, PAWR, PBXIP1, PCDH9, PCOLCE, PCOLCE2, PCP4, PCSK1N, PCYOX1, PDAP1, PDCL3, PDE1A, PDE3A, PDE5A, PDGFA, PDGFRA, PDGFRB, PDGFRL, PDIA3, PDIA4, PDK4, PDLIM1, PDLIM2, PDLIM4, PDLIM5, PDPN, PEA15, PEAR1, PER1, PERP, PFDN4, PGF, PGM2L1, PGM5, PHLDA1, PHLDA2, PHLDA3, PHLDB2, PICALM, PID1, PIK3C2A, PIM1, PIP4K2A, PIP5K1B, PITPNB, PJA2, PLA1A, PLA2G2A, PLAAT3, PLAAT4, PLAU, PLAUR, PLBD1, PLCB4, PLCE1, PLCG2, PLD3, PLEKHO1, PLIN2, PLN, PLOD2, PLPP1, PLS3, PLTP, PLXDC1, PLXDC2, PMAIP1, PMEPA1, PMP22, PNRC1, PODN, POLR2J3, POLR2L, POMP, POSTN, PPDPF, PPIC, PPM1G, PPP1CB, PPP1R12A, PPP1R12B, PPP1R12C, PPP1R14A, PPP2R5A, PPP2R5E, PPP3CA, PRAC1, PRCP, PRDX1, PRDX4, PRDX5, PRELP, PRKAR1A, PRKAR2B, PRKG1, PRMT9, PRNP, PROCR, PRR13, PRSS23, PSAP, PSMB6, PSMB9, PSMC3, PSMC5, PSMD2, PSMD4, PSMD8, PSME2, PTCH1, PTEN, PTGDS, PTGES, PTGIR, PTGIS, PTGS2, PTHLH, PTK2, PTMA, PTMS, PTN, PTP4A2, PTP4A3, PTPN12, PTPRG, PTPRK, PURB, PYCARD, PYCR1, QSOX1, RAB2A, RAB32, RAB34, RABGAP1, RACK1, RAD21, RALY, RAMP2, RAP2A, RAPGEF5, RARRES1, RARRES2, RASAL2, RASGRP2, RASL11A, RASL12, RASSF3, RASSF4, RBIS, RBM39, RBP1, RBP4, RBPMS, RBPMS2, RCAN2, RCN1, RCN3, RCSD1, RDH10, REL, RERG, RERGL, REX1BD, REXO2, RGCC, RGS1, RGS10, RGS16, RGS2, RGS5, RHBDD2, RHOB, RHOQ, RIN2, RNASET2, RNF145, RNF152, RNF180, ROCK1, ROCK2, RORB, RRAD, RRAS, RRBP1, RSRP1, RSU1, RUNX1, S100A10, S100A11, S100A13, S100A16, S100A2, S100A6, S1PR3, SAMD11, SAP18, SARAF, SASH1, SAT1, SBSPON, SCAF11, SCARB2, SCN7A, SCP2, SDC3, SDC4, SDF4, SEC61B, SEC61G, SEC62, SELENBP1, SELENOF, SELENOH, SELENOP, SELENOS, SELENOW, SEMA3C, SEMA4A, SERF2, SERP1, SERPINE1, SERPINE2, SERPINF1, SERPING1, SERPINI1, SERTAD1, SET, SF3B1, SFN, SFRP1, SFRP2, SFRP4, SGCA, SGK1, SH3BGRL, SH3BGRL3, SH3BP5, SH3D19, SH3KBP1, SKIL, SLC12A2, SLC25A3, SLC25A4, SLC25A5, SLC2A3, SLC38A1, SLC38A11, SLC44A1, SLC66A3, SLC7A2, SLCO3A1, SLIT2, SLIT3, SLMAP, SLPI, SMAP2, SMARCA5, SMARCC2, SMARCD3, SMC1A, SMCO4, SMIM12, SMIM22, SMIM26, SMOC2, SMPDL3A, SMTN, SNCG, SNF8, SNRK, SNRPD2, SNRPE, SNRPG, SNTA1, SOCS3, SOD2, SOD3, SON, SORBS1, SORBS2, SORT1, SPARC, SPARCL1, SPATS2L, SPECC1, SPEG, SPEN, SPG21, SPHK1, SPINT2, SPOCK1, SPOCK3, SPON1, SPON2, SPSB1, SPTBN1, SQSTM1, SRGN, SRM, SRPX, SRPX2, SRRM2, SRSF3, SSPN, SSR2, SSR4, SSU72, ST3GAL4, STARD13, STAT3, STEAP1, STEAP4, STK17B, STK24, STK38L, STMP1, STOM, STRA6, SUGCT, SULF1, SUMO3, SUN1, SUN2, SURF4, SUSD5, SVIL, SYCE1L, SYNE2, SYNGR2, SYNM, SYNPO2, SYPL1, SYTL2, TACC1, TACSTD2, TAGLN, TAX1BP1, TAX1BP3, TBC1D1, TBL1X, TBX2, TCEAL7, TCEAL8, TCEAL9, TCF21, TCF25, TCIM, TCN2, TESC, TGFB1, TGFB1I1, TGFBI, TGIF1, TGM2, THBS1, THBS2, THBS4, THOC2, THRAP3, THSD4, THY1, TIMP1, TIMP2, TIMP3, TINAGL1, TIPARP, TJP1, TLE1, TLE5, TLN1, TM4SF1, TMA7, TMBIM4, TMED10, TMED3, TMEM119, TMEM147, TMEM167A, TMEM176A, TMEM176B, TMEM179B, TMEM219, TMEM243, TMEM248, TMEM258, TMEM38B, TMEM45A, TMEM47, TMEM51, TMEM9, TMEM91, TMEM98, TMEM9B, TMSB10, TMSB4X, TNC, TNFAIP2, TNFAIP3, TNFAIP6, TNFRSF12A, TNFRSF14, TNFSF10, TNFSF13B, TNS1, TNS2, TNXB, TOB1, TOB2, TOMM7, TOX4, TPBG, TPM1, TPM2, TPM3, TPP1, TPPP3, TPSAB1, TPSB2, TPST1, TPT1, TRAF5, TRAK1, TRAM1, TRIB1, TSC22D1, TSC22D3, TSHZ2, TSKU, TSPAN14, TSPAN4, TSPO, TSPYL2, TSTD1, TTC3, TTLL7, TUBA1C, TUBB, TUBB4B, TWIST2, TXN, TXNIP, TYMP, TYROBP, UAP1, UBA2, UBA52, UBE2B, UBE2L6, UBE2M, UBE2S, UBXN1, UCHL1, UFM1, UGCG, UNC5B, UQCC5, USP36, USP47, UTRN, UXT, VAMP5, VAMP8, VAPA, VASP, VAT1, VCAM1, VCAN, VCL, VEZF1, VIM, VKORC1, VPS13D, VSTM4, WASF2, WDR1, WDR83OS, WFDC1, WFDC2, WNT2, WTAP, WTIP, WWTR1, XRCC5, XRN2, YBX3, YIPF2, YPEL2, YTHDC1, YWHAB, YWHAG, YWHAH, YWHAQ, ZBED11, ZBTB10, ZBTB16, ZBTB20, ZBTB38, ZC3H12A, ZC3H13, ZCCHC24, ZEB2, ZFAND2A, ZFAND5, ZFHX3, ZFHX4, ZFP36, ZFP36L1, ZFP36L2, ZFYVE21, ZNF106, ZNF148, ZNF331, ZNF706
